Source: Rummagene, which extracts columns of genes from supplementary tables. Genes are given as human symbols even where the study used another organism, and not in the table's order.

Genes (8): ATG101 ATG12 ATG14 ATG16L1 ATG3 ATG4A ATG4B ATG9A
Column: v1.xml-Table_2-Diet_D_1

Paper: PMC13718812
